Paper: PMC12465144
Source: Rummagene, which extracts columns of genes from supplementary tables. Genes are given as human symbols even where the study used another organism, and not in the table's order.

Column: 12872_2025_Article_5118.nxml-Table_3-Gene
Genes (12): ANK2 SCN4B KCNJ2 MYH11 CACNA1C TMEM43 RYR2 FLNC KCNQ1 KCNH2 NOS1AP KCNJ5
